Paper: PMC11874146
Source: Rummagene, which extracts columns of genes from supplementary tables. Genes are given as human symbols even where the study used another organism, and not in the table's order.

Column: 40779_2025_Article_596.nxml-Table_1-Receptors
Genes (6): NPY BDNF SLIT3 TFF2 NGF ELANE
